Paper: PMC12324704
Gene lists read by software from the paper's tables and supplementary files (Rummagene). Names were converted to human gene symbols, whatever the organism studied; row order is not kept.

Column: Supplementary_material-Suppl.2-s2.docx-0-ISOFORMS
Genes (7): MUC5AC, MUC5B, MUC15, MUC4, MUC17, MUC1, MUC20
